Paper: PMC6771167
Source: Rummagene, which extracts columns of genes from supplementary tables. Genes are given as human symbols even where the study used another organism, and not in the table's order.

Column: 12967_2019_Article_2079.nxml--Gene_group
Caption: All patients showed at least one variant (median = 6 variants per patient, range **3**)  List of variants grouped according to gene functionDNA repairATMBLMBRCA2ERCC5MSH6RAD50WRNMultidrug resistance/xenobiotic metabolismABCB1CYP2B6CYP2C9CYP2D6GSTP1SLCO1B1Cell cycle control/proliferationCTNNB1FGFR2FGFR4TP53TP53*Signal transduction signallingPIK3CAPIK3CA*SOS1Chromatin structureASXL1Liver transcription factorHNF1AApoptosisBAXDNA methylationDNMT3A
Genes (23): ABCB1 ASXL1 ATM BAX BLM BRCA2 CTNNB1 CYP2B6 CYP2C9 CYP2D6 DNMT3A ERCC5 FGFR2 FGFR4 GSTP1 HNF1A MSH6 PIK3CA RAD50 SLCO1B1 SOS1 TP53 WRN

Column: 12967_2019_2079_MOESM3_ESM.docx-0-Gene
Caption: were quality checked and mapped to the human genome using BWA with default parameters [2**3**]  Additional file 3: Table S2. List of variants as detected in genomic DNA extracted from buffy coats for each patient. Chromosome location, gene name and mutation frequency are indicated. The analysis was done for all the patients except for patient E, whose corresponding cellular sample was not available. For this patient we set arbitrarily a mutation frequency threshold corresponding to the average of the other samples. Genes presenting a mutation frequency of 50 (± 5) and 100 (± 5) % were considered carrying a germline mutation and therefore were excluded from the following analysis
Genes (16): ABCB1 ASXL1 BAX CHD2 CYP2B6 CYP2C9 CYP2D6 DPYD FGFR4 GSTP1 HNF1A MPL SLCO1B1 TAS2R38 TP53 XPC
